Paper: PMC6191148
Gene lists read by software from the paper's tables and supplementary files (Rummagene). Names were converted to human gene symbols, whatever the organism studied; row order is not kept.

Column: pcbi.1006484.s027.xlsx-Liver_GC-controlled-TF_motifs_matched_by_all_species_top_5-mers
Caption: shared TFs not expressed in liver have a liver-expressed TF in the same subfamily (**S2 Table**)  Liver expression of the shared TF motifs in the liver GC-controlled analysis.(XLSX)  Click here for additional data file
Genes (25): E2F1, E2F4, E2F6, ESR1, ESR2, FEV, FOS, FOSL1, FOSL2, GABPA, JUN, JUNB, JUND, MAFB, MAFF, MAFK, NFE2L2, NR5A2, PAX2, RXRA, SOX2, SREBF1, SREBF2, THAP1, USF2

Column: pcbi.1006484.s028.xlsx-Liver_GC_controlled-Mmus
Caption: SVM models (27 shared TFs by enhancer-associated 5-mers in all species, P = 0, **S3 Table**)  The sharing of the TF motifs matched by the top 5% positive 5-mers from each classifier in liver, limb and brain.(XLSX)  Click here for additional data file
Genes (6): ARNT, CEBPA, MYC, NKX2-5, NKX3-2, SOX17

Column: pcbi.1006484.s028.xlsx-Liver_GC_controlled-Cfam
Genes (6): KLF1, NHLH1, NR2E3, TFAP2A, ZBTB33, ZFX

Column: pcbi.1006484.s028.xlsx-Liver_GC_controlled-Hsap_Cfam
Genes (17): E2F3, EGR1, EGR2, FOXD3, FOXI1, GFI1B, KLF4, KLF5, MYB, MYOD1, MYOG, RFX1, RFX2, SP1, SP2, TCF12, TCF3

Column: pcbi.1006484.s028.xlsx-Liver_GC_controlled-Hsap_Mmul_Mmus_Cfam
Genes (5): NFKB1, NFYA, REL, RELA, REST

Column: pcbi.1006484.s028.xlsx-Liver_GC_controlled-Mmul_Btau_Cfam_Mdom
Genes (5): GATA1, GATA2, GATA3, GATA4, MECOM

Column: pcbi.1006484.s028.xlsx-Liver_GC_controlled-Hsap_Btau_Cfam_Mdom
Genes (6): FOXA1, FOXA2, FOXD1, FOXO1, FOXO3, FOXP2

Column: pcbi.1006484.s028.xlsx-Liver_GC_controlled-Hsap_Mmul_Btau_Cfam_Mdom
Genes (5): FOXP1, INSM1, NR2C2, SOX3, TCF7L2

Column: pcbi.1006484.s028.xlsx-Liver_GC_controlled-Hsap_Mmul_Mmus_Cfam_Mdom
Genes (16): BCL6, BHLHE40, CREB1, ESRRA, ESRRB, GFI1, HLF, MAX, MEIS1, NR2F1, NR4A2, PAX5, PPARG, SOX6, TBXT, USF1

Column: pcbi.1006484.s028.xlsx-Liver_GC_controlled-Hsap_Mmul_Mmus_Btau_Mdom
Genes (15): EHF, ELF1, ELF5, ELK1, ELK4, ERG, ETS1, FLI1, HSF1, NFATC2, SPI1, SPIB, STAT3, STAT4, STAT6

Column: pcbi.1006484.s028.xlsx-Liver_Not_GC_controlled-Hsap_Mmul_Mmus_Btau_Cfam_Mdom
Genes (22): ESR1, ESR2, FEV, FOXF2, FOXQ1, GABPA, HNF1B, MAFB, MAFF, MAFK, NFE2L2, NFYA, NR2C2, NR5A2, PAX2, RXRA, SOX2, SOX3, SOX6, SRY, TCF7L2, USF2

Column: pcbi.1006484.s028.xlsx-Liver_Not_GC_controlled-Hsap
Genes (9): FOXH1, HINFP, MYB, RFX1, RFX2, RFX5, RUNX1, RUNX2, TFAP2A

Column: pcbi.1006484.s028.xlsx-Liver_Not_GC_controlled-Cfam
Genes (7): MYOD1, MYOG, NHLH1, SPZ1, TCF12, TCF3, ZBTB33

Column: pcbi.1006484.s028.xlsx-Liver_Not_GC_controlled-Mmus_Btau_Mdom
Genes (7): GATA1, GATA2, GATA3, GATA4, HSF1, MECOM, STAT3

Column: pcbi.1006484.s028.xlsx-Liver_Not_GC_controlled-Hsap_Cfam_Mdom
Genes (7): E2F3, EGR1, EGR2, KLF4, KLF5, SP1, SP2

Column: pcbi.1006484.s028.xlsx-Liver_Not_GC_controlled-Hsap_Mmus_Btau_Cfam_Mdom
Genes (14): E2F1, E2F4, E2F6, EHF, ELF1, ELF5, ERG, ETS1, FLI1, NFATC2, SPI1, SPIB, STAT4, STAT6

Column: pcbi.1006484.s028.xlsx-Liver_Not_GC_controlled-Hsap_Mmul_Cfam_Mdom
Genes (12): FOXA1, FOXA2, FOXD1, FOXO3, FOXP2, GFI1, HLF, MEIS1, PAX5, SREBF1, SREBF2, TBXT

Column: pcbi.1006484.s028.xlsx-Liver_Not_GC_controlled-Hsap_Mmul_Btau_Cfam_Mdom
Genes (6): FOS, FOSL1, FOSL2, JUN, JUNB, JUND

Column: pcbi.1006484.s028.xlsx-Liver_Not_GC_controlled-Hsap_Mmul_Mmus_Cfam_Mdom
Genes (12): BCL6, BHLHE40, CREB1, ESRRA, ESRRB, FOXO1, FOXP1, NR2F1, NR4A2, PPARG, PRDM1, USF1

Column: pcbi.1006484.s028.xlsx-Limb_GC_controlled-Hsap
Genes (36): CDX2, ELK1, FOXA1, FOXA2, FOXD1, FOXD3, FOXF2, FOXH1, FOXI1, FOXO1, FOXO3, FOXP1, FOXP2, FOXQ1, IRF2, KLF1, MYB, NFKB1, NFYA, PLAG1, REL, RELA, REST, RFX1, RFX2, RUNX1, RUNX2, SOX3, SOX5, SOX6, SOX9, SRY, STAT3, YY1, ZNF143, ZNF263

Column: pcbi.1006484.s028.xlsx-Limb_GC_controlled-Mmul
Genes (15): ARID3A, ARNT, EGR1, EGR2, KLF4, KLF5, MAX, MYC, MYOD1, MYOG, NHLH1, SP1, SP2, TCF12, TCF3

Column: pcbi.1006484.s028.xlsx-Limb_GC_controlled-Mmus
Genes (23): ESR1, ESR2, ESRRA, ESRRB, FOS, FOSL1, FOSL2, HLF, IRF1, JUN, JUNB, JUND, NFIC, NR2C2, NR2E3, NR4A2, PAX5, PPARG, PRDM1, RXRA, SREBF1, SREBF2, TBXT

Column: pcbi.1006484.s028.xlsx-Limb_GC_controlled-Hsap_Mmul
Genes (19): ATOH1, BCL6, E2F1, E2F3, E2F4, E2F6, EHF, ELF5, FEV, GFI1B, HOXA9, HOXC9, NFATC2, SPIB, STAT1, STAT4, STAT6, TCF7L2, TEAD1

Column: pcbi.1006484.s028.xlsx-Limb_GC_controlled-Hsap_Mmus
Genes (12): ELK4, GABPA, HNF1A, HNF1B, MAFB, MAFF, MAFK, NFE2L2, NKX2-5, NKX3-2, NR5A2, POU2F2

Column: pcbi.1006484.s028.xlsx-Limb_GC_controlled-Mmul_Mmus
Genes (8): BHLHE40, CREB1, HINFP, MEIS1, PAX2, USF1, USF2, ZBTB33

Column: pcbi.1006484.s028.xlsx-Limb_GC_controlled-Hsap_Mmul_Mmus
Genes (10): CEBPA, CEBPB, ELF1, ERG, ETS1, FLI1, GFI1, INSM1, MYCN, SPI1

Column: pcbi.1006484.s028.xlsx-Limb_Not_GC_controlled-Hsap_Mmul_Mmus
Genes (19): E2F1, E2F3, E2F4, E2F6, EGR1, EGR2, EHF, ELF1, ERG, ETS1, FEV, FLI1, FOXO1, KLF5, MAFF, MAFK, SP1, SP2, THAP1

Column: pcbi.1006484.s028.xlsx-Limb_Not_GC_controlled-Hsap
Genes (28): BCL6, FOXD3, FOXH1, FOXI1, HNF4A, HNF4G, KLF1, MYC, MYCN, NFKB1, NKX3-2, NR2E3, NR2F1, POU2F2, RELA, REST, RUNX1, RUNX2, SOX10, SOX5, SOX6, SOX9, SREBF1, SREBF2, STAT1, TP53, USF2, ZNF143

Column: pcbi.1006484.s028.xlsx-Limb_Not_GC_controlled-Mmul
Genes (7): ESR1, ESR2, NRF1, RFX1, RFX2, RFX5, ZBTB33

Column: pcbi.1006484.s028.xlsx-Limb_Not_GC_controlled-Mmus
Genes (12): ARID3A, BHLHE40, HNF1A, HSF1, LHX3, PAX2, PAX6, PDX1, PPARG, PRDM1, PRRX2, USF1

Column: pcbi.1006484.s028.xlsx-Limb_Not_GC_controlled-Hsap_Mmul
Genes (12): CEBPA, CEBPB, INSM1, MAFB, NFYA, NR2C2, NR5A2, PLAG1, RXRA, SOX2, SOX3, TCF7L2

Column: pcbi.1006484.s028.xlsx-Limb_Not_GC_controlled-Hsap_Mmus
Genes (34): ELF5, ELK1, ELK4, FOS, FOSL1, FOSL2, FOXA1, FOXA2, FOXD1, FOXF2, FOXO3, FOXP1, FOXP2, FOXQ1, GABPA, GFI1, GFI1B, HNF1B, HOXA9, HOXC9, JUN, JUNB, JUND, MAX, NFATC2, NFE2L2, NKX2-5, SPI1, SPIB, SRY, STAT3, STAT4, STAT6, TEAD1

Column: pcbi.1006484.s028.xlsx-Brain_GC_controlled-Hsap
Genes (10): CREB1, ESR1, ESR2, NR2C2, NR5A2, PAX6, PPARG, RXRA, TBXT, TCF7L2

Column: pcbi.1006484.s028.xlsx-Brain_GC_controlled-Mmul
Genes (12): AR, CDX2, HNF1A, HNF1B, MYB, MYCN, NFIC, RFX1, RFX2, SREBF1, SREBF2, TEAD1

Column: pcbi.1006484.s028.xlsx-Brain_GC_controlled-Mmus
Genes (19): CEBPA, CEBPB, FOS, FOSL1, FOSL2, GATA1, GATA2, GATA3, GATA4, HOXA9, JUN, JUNB, JUND, NFE2L2, PLAG1, SOX17, USF2, ZBTB33, ZNF263

Column: pcbi.1006484.s028.xlsx-Brain_GC_controlled-Hsap_Mmul
Genes (17): ATOH1, ELF1, ELK4, ERG, ETS1, FLI1, FOXD3, FOXI1, GABPA, IRF1, NFYA, NKX2-5, NKX3-1, NKX3-2, PRDM1, SOX3, SPI1

Column: pcbi.1006484.s028.xlsx-Brain_GC_controlled-Hsap_Mmus
Genes (9): BHLHE40, MAFB, MAFF, MAFK, MECOM, PAX2, SOX10, SOX2, USF1

Column: pcbi.1006484.s028.xlsx-Brain_GC_controlled-Mmul_Mmus
Genes (15): E2F1, E2F3, E2F4, E2F6, EGR1, EGR2, FOXA2, FOXO3, GFI1, GFI1B, HOXC9, KLF4, KLF5, SP1, SP2

Column: pcbi.1006484.s028.xlsx-Brain_GC_controlled-Hsap_Mmul_Mmus
Genes (21): FOXA1, FOXD1, FOXF2, FOXO1, FOXP1, FOXP2, FOXQ1, INSM1, MAX, MEIS1, MYOD1, MYOG, NHLH1, POU2F2, REST, SOX5, SOX6, SOX9, SRY, TCF12, TCF3

Column: pcbi.1006484.s028.xlsx-Brain_Not_GC_controlled-Hsap
Genes (16): ATOH1, CDX2, CREB1, ELK1, ELK4, ESRRA, ESRRB, FOXD3, FOXI1, GABPA, NR2F1, NR4A2, PAX6, PRDM1, TCF7L2, ZNF263

Column: pcbi.1006484.s028.xlsx-Brain_Not_GC_controlled-Mmul
Genes (11): BHLHE40, ESR1, ESR2, NFYA, NFYB, NR2C2, POU2F2, RFX5, SPZ1, SREBF1, SREBF2

Column: pcbi.1006484.s028.xlsx-Brain_Not_GC_controlled-Mmus
Genes (26): CEBPA, CEBPB, FOS, FOSL1, FOSL2, FOXH1, HOXA5, HOXA9, JUN, JUNB, JUND, KLF1, LHX3, NFE2L2, NKX2-5, NOBOX, PAX2, PDX1, PLAG1, PRRX2, RUNX1, RUNX2, SOX17, USF1, USF2, ZBTB33

Column: pcbi.1006484.s028.xlsx-Brain_Not_GC_controlled-Hsap_Mmul
Genes (8): MAX, MYB, NFIC, NR5A2, REST, RFX1, RFX2, RXRA

Column: pcbi.1006484.s028.xlsx-Brain_Not_GC_controlled-Hsap_Mmus
Genes (18): FOXA1, FOXA2, FOXD1, FOXF2, FOXO1, FOXO3, FOXP1, FOXP2, FOXQ1, SOX10, SOX2, SOX3, SOX5, SOX6, SOX9, SRY, TBXT, THAP1

Column: pcbi.1006484.s028.xlsx-Brain_Not_GC_controlled-Mmul_Mmus
Genes (8): GFI1, GFI1B, HOXC9, INSM1, KLF4, MAFF, MAFK, PBX1

Column: pcbi.1006484.s028.xlsx-Brain_Not_GC_controlled-Hsap_Mmul_Mmus
Genes (16): E2F1, E2F3, E2F4, E2F6, EGR1, EGR2, KLF5, MAFB, MEIS1, MYOD1, MYOG, NHLH1, SP1, SP2, TCF12, TCF3
